Paper: PMC4778082
Source: Rummagene, which extracts columns of genes from supplementary tables. Genes are given as human symbols even where the study used another organism, and not in the table's order.

Column: NIHMS757628-supplement-5.xlsx-Upstream-Upstream_Regulator
Genes (166): AATF ADAM17 ADAMTS5 ADRA2B ADRB1 ARID1A ATF2 ATF3 ATF4 BARX2 BRCA1 BRF1 BTG2 CAPNS1 CBX1 CBX5 CCN2 CCND2 CD300LF CD40 CDH11 CDH5 CDK2AP1 CDK8 CDKN2A CHEK2 CHRM1 CITED2 CNR1 COPS2 CREB1 CREBBP CTNNB1 CTSB DACH1 DDR2 DDX3X DKK1 DMD DMRT1 DROSHA E2F1 E2F4 EED EGR1 EIF2AK3 ERF ESR1 ETV3 FAM3B FBXO31 FGF8 FGFR1 FOS FOSL1 GADD45A GAPDH GCK GDF9 GFI1B GNB1 GNB2 GPER1 GTF2I HBEGF HDAC2 HDAC5 HDAC7 HOXA2 HSPG2 HUWE1 ID1 IFNG IKZF1 IL1B IL4 IL6ST IMPACT INSR JAK1 JUNB KDM2B KHDRBS2 LIF LRP1 MAOA MAP3K12 MAPK8IP3 MAPKAPK2 MBD3 MED12 MIF MLX MLXIP MRTFA MST1R MSTN MVP MYF6 NEUROG2 NOTCH1 NOTCH3 NR2E1 NR4A3 NREP NRIP1 NRL NTF3 PCBP1 PCGF2 PDGFB PEA15 PITX2 PLAU PRKRA PTPA PTTG1 PURA PURB RB1 RBBP8 RBL1 RBL2 RBMS1 REL RGCC RGS19 RNF187 RNF7 RPA1 RUNX2 RXFP1 SALL2 SAMSN1 SAT1 SCGB1A1 SHC1 SHH SIX3 SKP2 SMAD7 SMARCA4 SNAI1 SOX15 SP1 SRC SRF STAT3 TAF7L TCF7L1 TEAD1 TEAD4 TFF2 TGFB1 TGFBR1 THBS2 TNF TNFAIP2 TOPBP1 TP53 TRIM24 WNT1 WWP2 YAP1 YBX1 YY1

Column: NIHMS757628-supplement-5.xlsx-Molecules-Symbol
Genes (534): AATF ABI3BP ACE ACTA1 ACTA2 ACTN2 ADAM17 ADAMTS20 ADAMTS5 ADCY7 ADIPOQ ADM ADRA1A ADRA2B ADRB1 ADRB2 AHR AK4 AKT1 ALDH3B1 ALDH5A1 ALOX5 ANGPTL4 ANK3 ANKRD1 ANLN AOPEP APP AR ARC ARHGEF4 ARID1A ARNT ASNS ATF2 ATF3 ATF4 ATP1A2 ATP1B2 ATP2A1 ATP2A3 ATP6AP2 AURKA BAG3 BARX2 BDNF BEX3 BICC1 BMAL1 BMP4 BRCA1 BRF1 BTG2 C1QTNF3 CALCR CAPNS1 CAPZB CAV1 CBR3 CBX1 CBX5 CCK CCL7 CCN1 CCN2 CCNA2 CCND1 CCND2 CCR5 CD151 CD276 CD300LF CD38 CD40 CD44 CD47 CD9 CDC25A CDC73 CDH11 CDH13 CDH2 CDH5 CDK2 CDK2AP1 CDK8 CDKN1A CDKN2A CDO1 CEBPB CENPA CEP290 CERT1 CHEK2 CHRM1 CHRNA1 CHST2 CHST3 CHST7 CHST8 CHUK CITED2 CNR1 COL12A1 COL18A1 COL6A3 COL7A1 COPS2 COX7A1 CRABP1 CREB1 CREBBP CTHRC1 CTNNB1 CTSB CXCL9 DACH1 DAG1 DAPK2 DBP DCX DDAH1 DDIT3 DDR2 DDX3X DGKG DKK1 DLGAP5 DMD DMRT1 DNMT1 DPP4 DPYSL2 DPYSL5 DROSHA DRP2 DUSP4 DVL1 E2F1 E2F4 EBF1 EED EGF EGR1 EGR2 EIF2AK3 ELMO1 EPB41L3 EPHA3 EPHB1 ERF ESR1 ETV3 FABP3 FAM110B FAM3B FBLIM1 FBLN1 FBLN2 FBXO31 FES FGF10 FGF2 FGF8 FGFR1 FGL2 FILIP1L FN1 FOS FOSB FOSL1 FOXO1 FOXO3 FOXP4 FRMD4A FRY FZD5 G0S2 G6PC1 GADD45A GADD45B GAPDH GBP4 GCK GDF15 GDF9 GDNF GFI1B GJC2 GLI1 GLI2 GLI3 GM2A GNB1 GNB2 GPC3 GPER1 GPR155 GRIA2 GRIP1 GSK3B GSTP1 GSTT1 GTF2I H1-10 HAS2 HBEGF HDAC2 HDAC5 HDAC7 HERPUD1 HGF HIF1A HLA-B HNF4A HOXA2 HOXB4 HOXC11 HOXD4 HSF1 HSPG2 HTRA1 HUS1 HUWE1 ID1 IER3 IFNG IGF1R IGF2BP1 IGF2BP3 IGFBP2 IKZF1 IL12B IL1B IL34 IL4 IL5 IL6ST IMPA2 IMPACT INSR IRAK1 IRF1 IRF8 IRS1 ITGAL ITGAM ITGB3 ITPR2 JAK1 JSRP1 JUN JUNB KCNMA1 KCP KDM2B KHDRBS2 KIF5A KIF5B KIF5C LAMA5 LBX1 LEP LIF LIG1 LMO4 LPAR4 LPIN3 LRP1 LRP8 LUM LYNX1 MACROH2A2 MAOA MAOB MAP3K12 MAP7 MAPK1 MAPK8IP1 MAPK8IP3 MAPKAPK2 MARK2 MBD3 MCM6 MED12 MEOX1 MFAP2 MGAM MGLL MIF MLX MLXIP MMP13 MMP16 MMP2 MRTFA MST1R MSTN MUSK MVP MYC MYF5 MYF6 MYH10 MYH4 MYOD1 NCAM1 NCAPH NDN NEUROG2 NFATC1 NHERF1 NIN NME4 NNAT NOD1 NOS2 NOTCH1 NOTCH3 NPAS3 NPY2R NR1D2 NR2E1 NR3C1 NR4A3 NR5A1 NREP NRIP1 NRL NT5E NTF3 NUSAP1 NXN OLFML2B ORAI1 OSGIN1 OSTM1 P2RY1 PAFAH1B3 PARD6G PARM1 PARP1 PAX7 PCBP1 PCGF2 PCK1 PCK2 PCNA PDE4D PDGFB PDGFC PDGFRA PDGFRL PDK4 PDLIM5 PDP1 PDZRN3 PEA15 PFKL PGR PIK3R1 PIK3R3 PITX2 PLAU PLK4 PNPLA2 POLD1 POLD3 POLD4 PPARA PPARD PPARG PPP1R15A PPP1R9A PPP1R9B PPP2R5A PREX1 PRKCQ PRKRA PRNP PRX PSMB9 PTGIS PTGS2 PTN PTPA PTPRE PTPRF PTPRZ1 PTTG1 PURA PURB PVALB RAC1 RAD54L RAF1 RB1 RBBP8 RBL1 RBL2 RBMS1 REL RELA RET RFC1 RFTN1 RGCC RGS16 RGS19 RNF187 RNF7 ROR2 RPA1 RPL28 RPS24 RUNX2 RXFP1 S100A16 SALL2 SAMSN1 SAT1 SCGB1A1 SCN3B SELENOP SEMA3A SEMA3F SEMA5A SERPINB1 SETDB1 SF3A1 SFRP2 SGK1 SH3KBP1 SH3RF1 SHC1 SHH SIRT1 SIX3 SKP2 SLC22A5 SLC27A1 SLC27A3 SLC44A1 SLC46A3 SLC6A13 SLIT2 SMAD1 SMAD3 SMAD7 SMARCA2 SMARCA4 SMOX SNAI1 SNCA SNURF SOX12 SOX15 SP1 SRC SRF SRPX STAB1 STAT1 STAT3 STAT5A STAT5B STC1 STK11 STMN1 STX4 STXBP4 TAF7L TARBP2 TBX1 TBX4 TCF4 TCF7L1 TCIRG1 TCOF1 TEAD1 TEAD4 TFDP2 TFF2 TGFB1 TGFBI TGFBR1 THBS2 TIMP2 TLCD3A TLR1 TLR4 TNC TNF TNFAIP2 TNFRSF1B TNIK TNNI2 TOB1 TOPBP1 TP53 TP53INP1 TPI1 TPM2 TRB TRIB3 TRIM2 TRIM24 TRO TSPAN17 TSPAN7 TST TTN TUFT1 TXNIP TXNRD3 UHRF1 UNC93B1 VCAN VEGFA VEGFD VSIR WASF1 WBP11 WNT1 WNT3A WNT5A WWP2 YAP1 YBX1 YY1 ZBTB20 ZFP36 ZHX2 ZNF521

Column: NIHMS757628-supplement-6.xlsx-GSEA_MAPK_Fetal-Adult-PROBE
Genes (177): AKT3 ARRB1 ARRB2 ATF2 ATF4 BDNF BRAF CACNA1D CACNA1G CACNA1H CACNA2D1 CACNB2 CACNB3 CACNB4 CACNG1 CACNG4 CACNG5 CASP3 CD14 CDC25B CDC42 CHUK CRK CRKL DAXX DDIT3 DUSP1 DUSP10 DUSP14 DUSP16 DUSP2 DUSP3 DUSP4 DUSP6 DUSP7 DUSP8 ECSIT EGF EGFR ELK4 FAS FGF1 FGF10 FGF12 FGF13 FGF16 FGF21 FGF22 FGF7 FGFR1 FGFR2 FGFR4 FLNA FLNB FLNC FOS GADD45A GADD45B GADD45G GNA12 GNG12 GRB2 HSPA1A HSPA1B HSPA1L HSPA2 HSPA8 HSPB1 IKBKB IKBKG IL1R1 JUN KRAS MAP2K1 MAP2K2 MAP2K3 MAP2K4 MAP2K5 MAP2K6 MAP2K7 MAP3K1 MAP3K11 MAP3K12 MAP3K14 MAP3K3 MAP3K5 MAP3K6 MAP3K7 MAP3K8 MAP4K1 MAP4K2 MAP4K3 MAP4K4 MAPK1 MAPK11 MAPK12 MAPK14 MAPK3 MAPK7 MAPK8 MAPK8IP1 MAPK8IP2 MAPK8IP3 MAPK9 MAPKAPK2 MAPKAPK3 MAPT MAX MEF2C MKNK1 MKNK2 MRAS MYC NF1 NFATC2 NFATC4 NFKB1 NFKB2 NLK NRAS NTF3 NTRK2 PAK1 PAK2 PDGFA PDGFB PDGFRA PDGFRB PLA2G12A PLA2G3 PLA2G4B PLA2G6 PPM1A PPM1B PPP3CA PPP3CB PPP3CC PPP3R1 PPP5C PRKACA PRKACB PRKCB PRKX PTPRR RAC1 RAC3 RAF1 RAP1B RAPGEF2 RASA1 RASA2 RASGRF2 RASGRP4 RELA RELB RPS6KA1 RPS6KA2 RPS6KA3 RPS6KA4 RPS6KA5 RRAS RRAS2 SOS2 SRF STK3 STK4 STMN1 TAOK1 TGFB1 TGFB2 TGFB3 TGFBR1 TGFBR2 TNF TNFRSF1A TRAF2 TRAF6

Column: NIHMS757628-supplement-6.xlsx-GSEA_MAPK_Fetal-Adult-GENE_SYMBOL
Genes (176): AKT3 ARRB1 ARRB2 ATF2 ATF4 BDNF BRAF CACNA1D CACNA1G CACNA1H CACNA2D1 CACNB2 CACNB3 CACNB4 CACNG1 CACNG4 CACNG5 CASP3 CD14 CDC25B CDC42 CHUK CRK CRKL DAXX DDIT3 DUSP1 DUSP10 DUSP14 DUSP16 DUSP2 DUSP3 DUSP4 DUSP6 DUSP7 DUSP8 ECSIT EGF EGFR ELK4 FAS FGF1 FGF10 FGF12 FGF13 FGF16 FGF21 FGF22 FGF7 FGFR1 FGFR2 FGFR4 FLNA FLNB FLNC FOS GADD45A GADD45B GADD45G GNA12 GNG12 GRB2 HSPA1A HSPA1B HSPA1L HSPA2 HSPA8 HSPB1 IKBKB IKBKG IL1R1 JUN KRAS MAP2K1 MAP2K2 MAP2K3 MAP2K4 MAP2K5 MAP2K6 MAP2K7 MAP3K1 MAP3K11 MAP3K12 MAP3K14 MAP3K3 MAP3K5 MAP3K6 MAP3K7 MAP3K8 MAP4K1 MAP4K2 MAP4K3 MAP4K4 MAPK1 MAPK11 MAPK12 MAPK14 MAPK3 MAPK7 MAPK8 MAPK8IP1 MAPK8IP2 MAPK8IP3 MAPK9 MAPKAPK2 MAPKAPK3 MAPT MAX MEF2C MKNK1 MKNK2 MRAS MYC NF1 NFATC2 NFATC4 NFKB1 NFKB2 NLK NRAS NTF3 NTRK2 PAK1 PAK2 PDGFA PDGFB PDGFRA PDGFRB PLA2G12A PLA2G3 PLA2G4B PLA2G6 PPM1A PPM1B PPP3CA PPP3CB PPP3CC PPP3R1 PPP5C PRKACA PRKACB PRKX PTPRR RAC1 RAC3 RAF1 RAP1B RAPGEF2 RASA1 RASA2 RASGRF2 RASGRP4 RELA RELB RPS6KA1 RPS6KA2 RPS6KA3 RPS6KA4 RPS6KA5 RRAS RRAS2 SOS2 SRF STK3 STK4 STMN1 TAOK1 TGFB1 TGFB2 TGFB3 TGFBR1 TGFBR2 TNF TNFRSF1A TRAF2 TRAF6

Column: NIHMS757628-supplement-6.xlsx-GSEA_JAK-STAT_Fetal-Adult-PROBE
Genes (74): AKT3 BCL2L1 CBLB CCND1 CCND2 CCND3 CISH CLCF1 CNTFR CREBBP CSF2RA CSF3R CTF1 EP300 EPOR GHR GRB2 IFNA1 IFNA6 IFNAR2 IFNGR1 IFNGR2 IL10RB IL11 IL12A IL13 IL13RA1 IL15 IL15RA IL19 IL20RA IL20RB IL22RA1 IL23A IL3RA IL6 IL6ST IRF9 JAK1 JAK2 LEP LIF LIFR MYC OSMR PIAS1 PIAS2 PIAS3 PIAS4 PIK3CA PIK3CB PIK3R1 PIK3R2 PIK3R3 PIM1 PRLR PTPN11 SOCS1 SOCS2 SOCS3 SOCS4 SOCS5 SOS2 SPRED1 SPRED2 SPRY4 STAM STAM2 STAT1 STAT2 STAT3 STAT5A STAT6 TYK2

Column: NIHMS757628-supplement-6.xlsx-GSEA_JAK-STAT_Fetal-Adult-GENE_SYMBOL
Genes (73): AKT3 BCL2L1 CBLB CCND1 CCND2 CCND3 CISH CLCF1 CNTFR CREBBP CSF2RA CSF3R CTF1 EP300 EPOR GHR GRB2 IFNA1 IFNA6 IFNAR2 IFNGR1 IFNGR2 IL10RB IL11 IL12A IL13 IL13RA1 IL15 IL15RA IL19 IL20RA IL20RB IL22RA1 IL23A IL3RA IL6 IL6ST JAK1 JAK2 LEP LIF LIFR MYC OSMR PIAS1 PIAS2 PIAS3 PIAS4 PIK3CA PIK3CB PIK3R1 PIK3R2 PIK3R3 PIM1 PRLR PTPN11 SOCS1 SOCS2 SOCS3 SOCS4 SOCS5 SOS2 SPRED1 SPRED2 SPRY4 STAM STAM2 STAT1 STAT2 STAT3 STAT5A STAT6 TYK2

Column: NIHMS757628-supplement-6.xlsx-GSEA_TGFb_Fetal-Adult-PROBE; NIHMS757628-supplement-6.xlsx-GSEA_TGFb_Fetal-Adult-GENE_SYMBOL
Genes (61): ACVR1 ACVR2A ACVR2B ACVRL1 AMHR2 BMP4 BMP6 BMP7 BMPR1A BMPR1B BMPR2 CDKN2B CHRD COMP CREBBP CUL1 DCN E2F4 E2F5 EP300 FST ID1 ID2 ID3 ID4 INHBA LEFTY1 LTBP1 MAPK1 MAPK3 MYC NOG PITX2 PPP2CA PPP2CB PPP2R1A PPP2R1B RBL1 RBX1 ROCK1 ROCK2 RPS6KB1 RPS6KB2 SMAD1 SMAD2 SMAD3 SMAD5 SMAD6 SMURF1 SP1 TFDP1 TGFB1 TGFB2 TGFB3 TGFBR1 TGFBR2 THBS1 THBS2 THBS3 TNF ZFYVE16

Column: NIHMS757628-supplement-6.xlsx-GSEA_Wnt_Fetal-Adult-PROBE
Genes (93): APC AXIN1 AXIN2 BTRC CACYBP CAMK2A CAMK2B CAMK2D CAMK2G CCND1 CCND2 CCND3 CHD8 CREBBP CSNK1E CSNK2A1 CSNK2A2 CTBP2 CTNNB1 CTNNBIP1 CUL1 CXXC4 DAAM1 DVL1 EP300 FRAT2 FZD1 FZD10 FZD2 FZD3 FZD4 FZD5 FZD7 FZD8 GSK3B JUN LRP5 LRP6 MAP3K7 MAPK8 MAPK9 MYC NFAT5 NFATC1 NFATC2 NFATC3 NFATC4 NKD1 NKD2 NLK PLCB3 PLCB4 PORCN PPARD PPP2CA PPP2CB PPP2R1A PPP2R1B PPP2R5B PPP2R5C PPP2R5D PPP2R5E PPP3CA PPP3CB PPP3CC PPP3R1 PRICKLE1 PRKACA PRKACB PRKCB PRKX PSEN1 RAC1 RAC3 RBX1 ROCK1 ROCK2 RUVBL1 SENP2 SFRP1 SFRP2 SFRP5 SMAD2 SMAD3 TBL1X TBL1XR1 TCF7L2 VANGL2 WNT10A WNT4 WNT5A WNT5B WNT6

Column: NIHMS757628-supplement-6.xlsx-GSEA_Wnt_Fetal-Adult-GENE_SYMBOL
Genes (92): APC AXIN1 AXIN2 BTRC CACYBP CAMK2A CAMK2B CAMK2D CAMK2G CCND1 CCND2 CCND3 CHD8 CREBBP CSNK1E CSNK2A1 CSNK2A2 CTBP2 CTNNB1 CTNNBIP1 CUL1 CXXC4 DAAM1 DVL1 EP300 FRAT2 FZD1 FZD10 FZD2 FZD3 FZD4 FZD5 FZD7 FZD8 GSK3B JUN LRP5 LRP6 MAP3K7 MAPK8 MAPK9 MYC NFAT5 NFATC1 NFATC2 NFATC3 NFATC4 NKD1 NKD2 NLK PLCB3 PLCB4 PORCN PPARD PPP2CA PPP2CB PPP2R1A PPP2R1B PPP2R5B PPP2R5C PPP2R5D PPP2R5E PPP3CA PPP3CB PPP3CC PPP3R1 PRICKLE1 PRKACA PRKACB PRKX PSEN1 RAC1 RAC3 RBX1 ROCK1 ROCK2 RUVBL1 SENP2 SFRP1 SFRP2 SFRP5 SMAD2 SMAD3 TBL1X TBL1XR1 TCF7L2 VANGL2 WNT10A WNT4 WNT5A WNT5B WNT6

Column: NIHMS757628-supplement-6.xlsx-GSEA_ECM_Fetal-Adult-PROBE; NIHMS757628-supplement-6.xlsx-GSEA_ECM_Fetal-Rest-PROBE
Genes (65): AGRN BGN CAV1 CAV2 CAV3 CHAD COL11A2 COL12A1 COL15A1 COL16A1 COL18A1 COL1A1 COL1A2 COL2A1 COL3A1 COL4A1 COL4A2 COL4A4 COL4A5 COL5A1 COL5A2 COL6A1 COL6A2 COL6A3 COL7A1 COL8A1 COL8A2 COL9A2 CSPG4 DCN ECM1 ECM2 EFEMP2 ELN FBLN1 FBLN2 FBN1 FBN2 FMOD FN1 GPC1 GPC3 HMCN1 HSPG2 KERA LAMA2 LAMA3 LAMA5 LAMB2 LAMB3 LAMC1 LAMC2 LAMC3 LUM MATN2 MATN4 NID2 PRELP RELN SPON1 SPON2 TNC TNXB VCAN VTN

Column: NIHMS757628-supplement-6.xlsx-GSEA_ECM_Fetal-Adult-GENE_SYMBOL; NIHMS757628-supplement-6.xlsx-GSEA_ECM_Fetal-Rest-GENE_SYMBOL
Genes (63): BGN CAV1 CAV2 CAV3 CHAD COL11A2 COL12A1 COL15A1 COL16A1 COL18A1 COL1A1 COL1A2 COL2A1 COL3A1 COL4A1 COL4A2 COL4A4 COL4A5 COL5A1 COL5A2 COL6A1 COL6A2 COL6A3 COL7A1 COL8A1 COL8A2 COL9A2 CSPG4 DCN ECM1 ECM2 EFEMP2 ELN FBLN1 FBLN2 FBN1 FBN2 FMOD FN1 GPC1 GPC3 HMCN1 HSPG2 KERA LAMA2 LAMA3 LAMA5 LAMB2 LAMB3 LAMC1 LAMC2 LAMC3 LUM MATN2 MATN4 NID2 PRELP RELN SPON1 SPON2 TNC TNXB VTN
